Paper: PMC10690277
Source: Rummagene, which extracts columns of genes from supplementary tables. Genes are given as human symbols even where the study used another organism, and not in the table's order.

Column: media-6.xlsx-Sheet1-ID
Caption: with and without the “MT_16389_G-A” mutation. We detected 647 genes that displayed significant changes (**Table S6**)  Table S6. The 647 DEGs list
Genes (655): ACP1, ACTB, ACTN1, ACY1, ADIPOR1, ADRM1, AHSA1, AIP, AKR1A1, ALDH1A3, ALG8, ANAPC15, ANXA1, ANXA2, ANXA5, AP1M1, AP1S2, AP2S1, APOBEC3B, ARF1, ARL2, ARL6IP4, ARL6IP5, ARMC8, ARPC1B, ARPC2, ARPC5, ASAH1, ASNS, ATIC, ATOX1, ATP1A1, ATP1B3, ATP5F1B, ATP5F1C, ATP5MC1, ATP5MC2, ATP5MC3, ATP5ME, ATP5MF, ATP5MJ, ATP5PB, ATP5PD, ATP5PF, ATP5PO, ATP6V0B, ATP6V0E1, ATP6V1E1, ATP6V1F, ATP6V1G1, BABAM1, BANF1, BIRC7, BOLA2, BTF3, BUB3, C11orf98, C19orf53, C1QBP, CACYBP, CALD1, CALM1, CALR, CALU, CAPG, CAPN3, CAPZA2, CAVIN3, CCDC124, CCNB1, CCND1, CCT2, CCT3, CCT5, CCT8, CD58, CD59, CD63, CD74, CD96, CD99, CDC20, CDC37, CDK2AP1, CDK4, CDKN2A, CDKN3, CENPM, CEP15, CFL1, CHCHD10, CHCHD2, CHCHD6, CHMP2A, CHURC1, CIAO2B, CKB, CLTA, CLTC, CMC2, CMTM7, CNIH1, CNPY2, COA3, COA4, COMT, COPE, COPS8, COPS9, COTL1, COX4I1, COX5A, COX5B, COX6C, COX7A2L, COX7C, CRIP2, CSAG1, CST3, CSTB, CT45A3, CTNNA1, CTSA, CTSB, CTSC, CTSD, CYBA, CYCS, CYSTM1, DAD1, DBI, DCPS, DDT, DDX39A, DDX49, DDX56, DGCR6L, DLD, DPM2, DRG1, DSTN, DTYMK, EBNA1BP2, EBP, ECH1, EEF1B2, EEF1E1, EEF1G, EI24, EID1, EIF1, EIF2B1, EIF2S1, EIF3D, EIF3E, EIF3G, EIF3I, EIF3K, EIF4A1, EIF4A3, EIF5A, EIF6, ELOF1, EMC4, EMP2, ENO1, ERCC1, ERGIC2, ETFB, EXOSC3, EXOSC4, EXOSC5, FABP5, FAM162A, FAM32A, FARSA, FAU, FBXO32, FBXO7, FEN1, FHL2, FIBP, FKBP1A, FN1, FOS, FST, FTH1, FTL, FXYD5, GADD45GIP1, GDF15, GGH, GNAS, GNG5, GPAA1, GPATCH4, GPM6B, GPNMB, GPRC5A, GPX1, GPX4, GRPEL1, GSTK1, GSTO1, GTSF1, GUK1, GYPC, H2AZ1, H2AZ2, H3-3A, HADHB, HAT1, HDDC2, HDLBP, HIGD1A, HINT1, HLA-B, HLA-DMA, HLA-DPA1, HLA-DRA, HLA-DRB1, HLA-DRB5, HMGA1, HMGB1, HMGN1, HMGN2, HNRNPA1, HNRNPA2B1, HNRNPC, HNRNPM, HSD17B10, HSP90AA1, HSPA8, HSPA9, HSPB1, HSPD1, HSPE1, IDH3G, IFI16, IFITM3, IFRD2, IGFBP6, IL13RA2, IL1RAP, ILF2, IMP3, IMPDH2, ISG20, ITGB1BP1, JKAMP, JPT1, JTB, KRT18, KRTCAP2, LAMP2, LAMTOR1, LAMTOR5, LGALS1, LGALS3, LMNA, LSM4, LY6E, LYPLA2, MACROH2A1, MAD1L1, MAD2L2, MAGEA12, MAGEA3, MAGEA4, MAGEA6, MAGEC2, MARCKSL1, MARS1, MCFD2, MCM7, MDH1, MDH2, METTL26, METTL5, MFSD12, MGST3, MIA, MICOS10, MICOS13, MIF, MITF, MKKS, MLANA, MMADHC, MOK, MRFAP1, MRPL12, MRPL13, MRPL15, MRPL20, MRPL27, MRPL28, MRPL40, MRPL47, MRPL48, MRPL51, MRPL53, MRPL54, MRPL55, MRPS24, MRPS26, MRPS34, MRPS7, MT-ATP6, MT-CO1, MT-CO2, MT-CO3, MT-CYB, MT-ND1, MT-ND2, MT-ND3, MT-ND4, MT-ND4L, MT-ND5, MT-ND6, MT1X, MT2A, MTAP, MTFP1, MTHFD2, MTLN, MTX1, MYG1, MYH10, MYL6, MYL6B, MYO10, NAA20, NACA, NARF, NBPF14, NDUFA13, NDUFA6, NDUFA9, NDUFAB1, NDUFAF4, NDUFB10, NDUFB11, NDUFB2, NDUFB3, NDUFB4, NDUFB5, NDUFB7, NDUFB9, NDUFC2, NDUFS2, NDUFS8, NEDD8, NHP2, NICOL1, NME2, NONO, NOP10, NOP16, NOSIP, NPC2, NUBP2, NUDT21, OAF, OAZ1, OLFM1, ORMDL1, OSTC, OTUB1, P4HB, PA2G4, PABPC1, PAGE2, PAGE5, PARP1, PDCD6, PDHB, PDIA3, PDIA6, PDLIM4, PFDN2, PFDN5, PFN1, PHB2, PHF19, PIH1D1, PKM, PLIN2, PLK1, PMEL, PMP22, POLDIP2, POLE4, POLR2F, POLR2G, PON2, PPIA, PPIB, PPP1CA, PPP1R14B, PPP2R1A, PPP4C, PRAME, PRDX1, PRDX2, PRDX5, PRDX6, PRMT1, PRMT2, PRNP, PRPF40A, PSAP, PSMA1, PSMA3, PSMA7, PSMB3, PSMB4, PSMB7, PSMC2, PSMC3, PSMC4, PSMD11, PSMD4, PSMD6, PSMD7, PSMD8, PSMG1, PTBP1, PTRH2, PUF60, QPCT, RAB11A, RAB1A, RAB27A, RAB32, RAB34, RAC1, RACK1, RAD23A, RAD51C, RANBP1, RBM4, RBM8A, RBMX, RBX1, RDX, REEP5, RER1, RFXANK, RHEB, RHOA, RHOBTB3, RNASEH2A, RNASEK, RNPS1, RPL10A, RPL13, RPL13A, RPL14, RPL15, RPL18, RPL18A, RPL19, RPL23, RPL23A, RPL27A, RPL28, RPL29, RPL3, RPL32, RPL34, RPL35, RPL35A, RPL36, RPL36A, RPL36AL, RPL37, RPL39, RPL39L, RPL4, RPL41, RPL5, RPL6, RPL7A, RPL8, RPLP0, RPLP1, RPLP2, RPN2, RPS10, RPS11, RPS14, RPS15A, RPS17, RPS18, RPS19, RPS2, RPS21, RPS23, RPS24, RPS25, RPS26, RPS28, RPS29, RPS3, RPS4X, RPS5, RPS6, RPS7, RPS8, RPS9, RPSA, RTCB, RUVBL1, RUVBL2, S100A10, S100A13, S100A16, S100A2, S100A4, S100A6, S100B, SAR1B, SARS1, SAT1, SCAMP3, SDCBP, SDHB, SEC11C, SELENOF, SELENOH, SEM1, SEPTIN7, SF3B4, SF3B6, SH3BGRL3, SIGMAR1, SKIC8, SKP1, SLC25A6, SLCO4A1, SLIRP, SMS, SNAI2, SNRPB, SNRPD2, SNRPD3, SNRPE, SNX3, SOAT1, SOD1, SON, SPCS2, SRI, SRM, SRP14, SRP19, SRSF2, SRSF3, SRSF7, SSB, SSNA1, SSR1, SSR2, SSR3, SSR4, ST13, STIP1, STK25, STOML2, STUB1, STX10, SUMO2, SYPL1, TAGLN2, TALDO1, TBC1D7, TBCB, TECR, THOC7, TIMM50, TIMMDC1, TIMP1, TINAGL1, TKT, TM4SF19, TMA7, TMCO1, TMED10, TMEM208, TMEM258, TMSB4X, TNFRSF14, TOMM20, TOMM40, TOMM5, TOMM6, TPM1, TPM2, TPM3, TRAPPC2L, TRAPPC4, TRIM28, TRIR, TRMT112, TSPO, TUBA1B, TUBA1C, TUBB3, TUBB4B, TUBG1, TUFM, TXN2, TXNL4A, TYMS, UBA3, UBA52, UBB, UBE2N, UBE2S, UBL5, UBL7, UBXN1, UBXN4, UCN2, UPP1, UQCR10, UQCR11, UQCRB, USE1, UXT, VAT1, VDAC2, VGF, VKORC1, VPS25, VPS29, WDR12, WDR18, WDR45, WDR54, WDR74, WDR83OS, WIPI1, WWTR1, XAGE1A, XAGE1B, XBP1, XRCC5, XRCC6, YWHAZ, ZC3H15, ZNF511, ZNF706, ZNRD2
